Paper: PMC12046323
Gene lists read by software from the paper's tables and supplementary files (Rummagene). Names were converted to human gene symbols, whatever the organism studied; row order is not kept.

Column: cir-24-0103_supplementary_table_5_suppst5.docx-0-Antibody
Genes (8): PTPRC CD68 CD33 FUT4 CD86 CD14 CD80 CCR2

Column: cir-24-0103_supplementary_table_6_suppst6.docx-0-Antibody
Genes (10): PTPRC CD27 CCR2 CD8A NCAM1 CD34 CCR7 CD19 CD4 CD14

Column: cir-24-0103_supplementary_table_7_suppst7.docx-0-Antibody
Genes (10): CD163 FUT4 CD68 CD80 NCAM1 CD33 CD14 CCR2 PTPRC CD19

Column: cir-24-0103_supplementary_table_9_suppst9.docx-0-Antibody
Genes (8): SELL CCR2 CD4 CD69 CD44 CD8A PTPRC ICOS
